Paper: PMC11494052
Gene lists read by software from the paper's tables and supplementary files (Rummagene). Names were converted to human gene symbols, whatever the organism studied; row order is not kept.

Column: 41598_2024_Article_75805.nxml-Table_1-Gene
Genes (7): AIM2, GAPDH, GSDMD, GSDME, IL18, NLRP3, NOD2
